Gene lists read by software from the paper's tables and supplementary files (Rummagene). Names were converted to human gene symbols, whatever the organism studied; row order is not kept.

Genes (10): ATP5PF, F10, F11, F12, F2, F3, F5, F7, F8, F9
Column: BMRI2013-909045.nxml--Batch
Caption: The results of the self emulsification efficiency of L-SMEF are mentioned in **Table 2**  Evaluation parameters of liquid SMEF bathesF1F2F3F4F5F6F7F8F9F10F11F12F13F14F15

Paper: PMC3732638
